Source: Rummagene, which extracts columns of genes from supplementary tables. Genes are given as human symbols even where the study used another organism, and not in the table's order.

Genes (25): EML4, ARID1A, ERBB4, FGFR2, IL7R, MTOR, PDGFRB, SDC4, GNAS, NTRK2, NRG1, NF1, BCL2L11, CCDC6, PTCH1, BICC1, MET, ATM, SMARCA4, NOTCH1, POLD1, CHEK2, EGFR, CREBBP, PTEN
Column: mmc2.xlsx-Sheet1-Supplementary_Table_2_Somatic_gene_mutations_in_the_uterine_DLBCL_and_subsequent_endometrial_cancer
Caption: cancer tissues. Notably, no gene mutation was shared between uterine DLBCL and endometrial cancer (**Supplementary Table 2**)  Supplementary Table 2Somatic gene mutations in the uterine DLBCL and subsequent endometrial cancer

Genes (43): BARD1, AKT1, EGFR, CDKN2A, FGFR3, ALK, CRKL, CDK4, ARAF, FLT3, ARID2, ACTN4, AKT3, BRCA1, CCND1, FGFR4, GNAQ, ERBB4, AKT2, BRAF, AXL, FGFR1, ABL1, APC, AXIN1, ERBB3, BRCA2, BCL2L11, ATM, FBXW7, CREBBP, CUL3, CHEK2, EZH2, ENO1, EP300, CTNNB1, BAP1, ARID1A, GNAS, DDR2, FGFR2, GNA11
Column: mmc1.xlsx-Sheet1-Supplementary_table_1_Gene_list_of_NCC_oncopanel_ver_4
Caption: Supplementary Table 1Gene list of NCC oncopanel ver. 4

Genes (46): PIK3R2, MYCN, IGF2, KEAP1, NRG1, IL7R, PDGFRA, IDH1, PDGFRB, POLD1, PIK3CA, MAP2K2, JAK3, MAP2K1, NOTCH1, NTRK1, MAP3K1, MAP3K4, NRAS, MLH1, MSH2, IDH2, MDM2, POLE, KDM6A, NOTCH3, MDM4, NT5C2, IGF1R, MET, NOTCH2, NF1, NTRK3, PBRM1, MTOR, MYC, NTRK2, KIT, HRAS, JAK2, NFE2L2, PALB2, MAP2K4, PIK3R1, KRAS, JAK1
Column: mmc1.xlsx-Sheet1-Unnamed_1
Caption: Supplementary Table 1Gene list of NCC oncopanel ver. 4

Genes (22): RHOA, RAC2, STK11, PTEN, RET, RAC1, SMAD4, VHL, RAF1, RB1, SMO, SMARCB1, RAD51C, PTCH1, SMARCA4, PRKCI, STAT3, TSC1, SETD2, SETBP1, TP53, ROS1
Column: mmc1.xlsx-Sheet1-Unnamed_2
Caption: Supplementary Table 1Gene list of NCC oncopanel ver. 4

Genes (12): FGFR3, ROS1, NRG1, ERBB4, ALK, NTRK1, FGFR2, RET, PDGFRA, BRAF, NTRK2, AKT2
Column: mmc1.xlsx-Sheet1-Unnamed_3
Caption: Supplementary Table 1Gene list of NCC oncopanel ver. 4

Paper: PMC6402229
